Gene lists read by software from the paper's tables and supplementary files (Rummagene). Names were converted to human gene symbols, whatever the organism studied; row order is not kept.

Genes (40): ACSM5, ADAM33, AKAP9, ARMC12, BANK1, BAZ1A, CCDC66, CCL1, CDS1, CFH, CLK1, CXCL2, FLNB, FNBP4, GAREM2, GOLGA4, HSPA2, KTN1, LRRCC1, MAFA, MAOB, MYH15, MYLK4, NSRP1, PLIN2, PNISR, RAD50, RBBP6, ROCK1, RUNX1, RYR3, SLC18B1, SLC7A4, SMC5, SRSF6, TNC, TNS3, WDR97, WSB1, ZFC3H1
Column: 12864_2016_3232_MOESM3_ESM.xls-Table_S7-Unnamed_1

Paper: PMC5123393
